Gene lists read by software from the paper's tables and supplementary files (Rummagene). Names were converted to human gene symbols, whatever the organism studied; row order is not kept.

Genes (38): DYRK2 FAS CXCR3 CCR5 SERP1 STK17A HLA-DRA CDKN1B IL2RB IL2RA IL6R IL10RB CCR2 CCND2 CXCR6 IL2RG STK4 HSF2 CITED2 IL18R1 AKT1 HLA-E BCL10 IL27RA HSPA9 HSPA13 SESN3 BCL2L11 HLA-A HSPA14 CCR6 SESN1 IL1R1 SOD2 HLA-DQB1 HLA-DRB1 STK17B BCL2
Column: pcbi.1003760.s013.docx-0-name_of_gene
Caption: from [22]. The genes have positive or negative changes of expression during apoptosis (Supplementary **Table S1**)  Expression trends of 52 differentially regulated apoptosis genes from [22].(DOCX)  Click here for additional data file

Paper: PMC4117428
